Gene lists read by software from the paper's tables and supplementary files (Rummagene). Names were converted to human gene symbols, whatever the organism studied; row order is not kept.

Genes (123): ABCB1, ABCC4, ACSL1, ACSL3, ADA2, ADAMTS1, ADORA3, ADRA1D, AGAP3, ANXA2, APLP2, APOC3, ASIC3, ATP1A2, ATP6V0D2, BIN2, BRCA1, CACNA1E, CAP2, CAPN1, CAPN3, CAPNS2, CASP6, CCL20, CD40, CD48, CD52, CDK2, CDKN2D, CEBPD, CEPT1, CFD, CLDN7, CNN2, CRKL, CSF3R, CSK, CXCL14, DSC2, EGFR, EIF3D, ELANE, ELSPBP1, EMP1, ERBB3, ESRRA, FCER1G, FERMT3, FGFR1, FGFR3, FGR, GNG5, GNS, GRIN1, GSK3A, GYS2, HRH1, IFI30, IGF2R, IL6R, INSR, ITGAL, ITGB2, ITPK1, KARS1, KBTBD2, KCNJ4, KCNJ5, KDELR3, KDM5A, KRAS, LRP11, LRRC41, LTA4H, LTB4R, LYN, LYZ, MAD2L1, MAN1A2, MARK3, MASTL, MEF2A, MKI67, MPST, NFKBIZ, PABPC4, PDE10A, PECAM1, PGRMC1, PIM1, PLCB2, PLCB4, POMZP3, PPARG, PTK2B, PTPN9, RCE1, RET, RNASET2, RPS5, RPS6KA1, SDHB, SERPIND1, SLC11A1, SLC1A5, SLC22A14, SLC23A3, SLC26A6, SLC2A6, SPG7, ST14, TBXAS1, TEKT2, TK2, TMSB10, TNFRSF25, TPTE, TRIM22, TTBK1, TWF1, UCP2, USF1, VIM
Column: 1471-2407-4-56-S2.xls-Sheet1-GeneSymbol
Caption: the cell line and patient data sets, 141 of these had known functions (see **Additional file 2**)  Additional File 2A list of 141 genes with known function that were regulated in both the cell line and patient data sets  Click here for file

Paper: PMC516036
